Paper: PMC12119994 (part 3 of 3)
Source: Rummagene, which extracts columns of genes from supplementary tables. Genes are given as human symbols even where the study used another organism, and not in the table's order.

Column: 41598_2025_910_MOESM7_ESM.xlsx-Additional_file_6_Identificatio-Identification_of_424_Differential_Target_Genes_Affected_by_DGST
Genes (423): AADAC, ABCF2, ABI1, ACKR3, ACLY, ACTB, ACTG1, ACTL6A, ACTR2, ACTR3, ADAR, ADK, ADORA2B, AGTRAP, AHCY, AHR, AHSA1, ALAD, AMPD2, APOE, AQP4, ATAD3A, ATF7IP, ATP8A1, AUH, AURKA, B2M, BAK1, BAX, BBC3, BCL2A1, BCL2L11, BDH2, BIRC5, BMAL2, BMP8A, BRCA1, BRCA2, C2, C5, C5AR1, CA2, CAD, CASP1, CASP3, CASP8, CASQ2, CCDC34, CCL20, CCNA2, CCNB1, CCNE1, CCNE2, CD14, CD274, CD4, CD68, CD86, CDC123, CDC25A, CDC25B, CDK1, CDK2, CDK4, CDK7, CDKN3, CEBPB, CELA3A, CELA3B, CFD, CHEK1, CHEK2, CHGA, CHI3L1, CHIA, CHRM3, CIT, CKS2, CLCN2, CLCNKA, CLDN1, CLDN4, CLSTN1, CMA1, CNOT2, COL1A1, COL2A1, COL3A1, COL7A1, CORO1C, CPA2, CPSF3, CRTC2, CTHRC1, CTLA4, CTNNB1, CTSG, CTSL, CXCL1, CXCL10, CXCL16, CXCL6, CXCL8, CXCL9, CYP27B1, CYP2C9, CYP4B1, DAXX, DCLRE1B, DDX21, DGKD, DIP2B, DIXDC1, DKC1, DLGAP5, DNA2, DNMT1, DNMT3B, DPM1, DUSP10, DYNLRB1, DYRK2, E2F1, E2F2, E2F4, ECE1, ECE2, EEFSEC, EIF2S1, EIF6, ELK1, ENO1, ENO2, ENOX2, F10, F12, FADD, FAM111B, FAM20A, FANCL, FAS, FBP2, FBXO6, FDPS, FEN1, FGD4, FOXP3, FPR3, FURIN, FUS, FYTTD1, FZD10, FZD2, FZD4, FZD6, G3BP1, G6PD, GABRB3, GABRD, GALNT15, GAPDH, GCH1, GCLM, GHRL, GJB2, GLA, GLUL, GMPS, GNAI2, GNMT, GPER1, GPT, GPX1, GPX3, GRIN2D, GRINA, GSS, GSTA2, GSTP1, GTF2E2, GZMB, HCK, HDC, HDGF, HGS, HHIP, HIF1A, HIF3A, HK2, HLA-A, HLA-B, HLA-C, HMGA1, HMGN2, HNRNPA3, HNRNPD, HNRNPU, HOMER2, HOXA1, HPGD, HPN, HSD17B10, HSF1, HSP90AB1, HSPA5, HSPB1, HSPH1, HTATIP2, HTR1E, ICAM1, IFI27, IGFBP3, IL1A, IRF1, IRF3, ISYNA1, ITGB1, ITGB2, ITPA, JUNB, KCNA5, KCNK2, KCNQ1, KHDRBS1, KHSRP, KIT, KL, KPNA2, LAMA2, LAMA5, LAMB3, LGALS1, LGALS9C, MAOA, MAOB, MAP2K1, MAPK12, MAPK13, MARK2, MELK, MET, METAP2, MFGE8, MMD, MMP1, MMP14, MMP3, MMP9, MSR1, MT1X, MTPN, MTRR, MYBBP1A, MYC, MYD88, MZT1, NAE1, NASP, NAT10, NBN, NCBP1, NDOR1, NFIX, NFKBIA, NOTCH1, NPY, NR3C2, NUP62, ODC1, OLFML2B, OLR1, P2RY14, P3H1, PANX1, PARP1, PCCA, PCNA, PCSK9, PDCD5, PDE2A, PDGFRB, PELP1, PFKFB4, PGA5, PGAM1, PGP, PHLDA2, PILRA, PKM, PKP3, PLA2G1B, PLA2G7, PLAU, PLAUR, PLP2, PLXND1, PMAIP1, PMS2, POLD1, POR, PPP1R1A, PRIM1, PRKAA2, PRKAB1, PRKACB, PRKDC, PRKX, PRSS1, PRSS22, PSMD3, PSMG1, PTGDR2, PTGER3, PTGES, PTGES3, PTPN1, PTPRN2, RAB7A, RAC1, RAD51, RAD9A, RB1, RDH12, RGS14, RHOC, RPA1, RRM2, RSAD2, RUNX2, S1PR5, SCARB1, SCD, SCNN1B, SCNN1G, SEMA3E, SEMA4B, SEMA7A, SERPINA5, SERPINE1, SESN1, SHB, SIK2, SLC12A8, SLC12A9, SLC16A1, SLC16A10, SLC26A7, SLC2A1, SLC2A4, SLC2A9, SLC39A6, SLC5A5, SLC5A6, SLC7A7, SLFN11, SMC1A, SMS, SNAI2, SNX5, SOD2, SP140L, SPARC, SPHK1, SPI1, SPP1, SREBF1, SRPK1, SST, SSTR1, ST14, STAT1, STX16, TATDN1, TBC1D2, TBC1D7, TFAP2C, TFF1, TFRC, TGFA, TGFB1, TIMP1, TLR2, TMPO, TMPRSS13, TMPRSS2, TMPRSS4, TNFAIP3, TNFRSF10A, TNFRSF10B, TNFSF10, TNS1, TOP1, TOP1MT, TOP2A, TP73, TPI1, TRAF2, TREM2, TRIB3, TRIM69, TRPM2, TRPV4, TSN, TSPAN12, TXNIP, TYROBP, UBA6, UHRF1, ULBP1, ULBP2, UMPS, USP10, VCAM1, VCP, WDR74, WNT2, XDH, XRCC2, XRCC6, YWHAB, YWHAH, ZFAND2A, ZP3

Column: 41598_2025_910_MOESM10_ESM.xlsx-Additional_file_8_21_DTG_Associ-DTG_Associated_with_Overall_Survival_in_EC
Genes (21): ACTR2, AHSA1, CHIA, DCLRE1B, DPM1, ECE1, GPER1, HK2, HNRNPD, HSD17B10, KCNK2, MAOB, MFGE8, NFIX, NFKBIA, PRKAA2, SIK2, SLC12A9, SP140L, TNFRSF10B, ZFAND2A
